Paper: PMC12754421
Gene lists read by software from the paper's tables and supplementary files (Rummagene). Names were converted to human gene symbols, whatever the organism studied; row order is not kept.

Column: wjn-14-4-110749.nxml-Table_2-Biomarkers
Genes (5): HAVCR1 IL6 LBP LCN2 XDH
